Source: Rummagene, which extracts columns of genes from supplementary tables. Genes are given as human symbols even where the study used another organism, and not in the table's order.

Genes (9): ACOT2, CHAC1, DCLK3, GBP6, INHBE, MEF2C, OSGIN1, RNF186, SPATA13
Column: 12864_2025_11676_MOESM1_ESM.xlsx-Clusters-cluster_A

Genes (7): CCL7, DOCK4, ELOVL1, KRT23, SOCS3, SOX11, WNT3A
Column: 12864_2025_11676_MOESM1_ESM.xlsx-Clusters-cluster_B

Genes (19): ADRB3, BAHCC1, CHST1, CIITA, EGFL7, FAM78A, FFAR2, FFAR4, ID1, KBTBD13, KCNJ8, KIAA1217, NUAK1, PLAU, RASD1, RASL11B, RASL12, SLC40A1, ZNF467
Column: 12864_2025_11676_MOESM1_ESM.xlsx-Clusters-cluster_C

Genes (40): APLNR, APOL2, ASB2, BHLHE40, CCL4, CCR5, CD274, CD52, CD83, CLEC7A, CXCL10, CYTH4, DAPK2, DBP, DUSP4, EFNA1, ESM1, FGF7, IFIT3, IL1B, IL33, IRF1, LBH, LMO2, MEOX2, MMP13, MRGPRF, NRARP, PCDH12, PDE4B, PLEKHO2, RASGRP1, RASGRP3, RNF144A, S1PR2, SEMA6A, SIRPB1, SOX18, SOX7, TNFSF10
Column: 12864_2025_11676_MOESM1_ESM.xlsx-Clusters-cluster_D

Genes (7): ARHGEF39, CYP24A1, EVPLL, PHLDA2, SAP30, SLC22A23, SUCNR1
Column: 12864_2025_11676_MOESM1_ESM.xlsx-Clusters-cluster_E

Genes (10): DDIT4L, IGSF9, LHFPL2, LMCD1, MARCKS, SEL1L3, SSTR2, STAC2, TMIE, TRIL
Column: 12864_2025_11676_MOESM1_ESM.xlsx-Clusters-cluster_F

Genes (14): CPE, ENO2, GPR83, ITIH3, MRAS, NETO2, PDCD4, PEX11A, PIK3IP1, RASGRF1, SYTL3, THRSP, TRNP1, ZCCHC18
Column: 12864_2025_11676_MOESM1_ESM.xlsx-Clusters-cluster_G

Genes (15): ATP1B1, DUSP14, FAM89A, GDF15, IGFBP1, INSIG2, LRTM1, NEURL1, PKIG, RARRES1, RSPH4A, SERPINA5, SERPINE2, SLC25A15, WFDC12
Column: 12864_2025_11676_MOESM1_ESM.xlsx-Clusters-cluster_H

Genes (28): AHSG, ALAS1, AMBP, ANGPTL4, APOA1, APOA2, APOC1, ARG2, CDKAL1, EPPK1, FGG, GLB1L2, HSPB8, KLF15, KLK2, LRG1, NPM3, PIM3, PLIN4, PPP2R3A, SERPINA1, SGK1, SMOX, SNX10, TMCC3, TNS1, TSKU, WBP1L
Column: 12864_2025_11676_MOESM1_ESM.xlsx-Clusters-cluster_I

Genes (18): ABCC8, ANKRD2, CAB39L, CCL17, CCNG1, INSL6, KNG1, NT5E, PNMT, PPFIBP1, PPP1R3C, REP15, RGS9, SAXO6, SLC25A32, TAB3, TFCP2L1, TMPRSS2
Column: 12864_2025_11676_MOESM1_ESM.xlsx-Clusters-cluster_J

Genes (25): ADAMTS9, AGRP, AQP11, BCL2L1, BMP4, CEBPB, CHST15, CSRNP1, GNMT, KCNK1, LIMS2, LPIN1, PER1, PLEKHH1, RAPGEF4, SEMA7A, SLA, SLC45A3, SPSB1, TOB2, TSC22D1, TXNIP, USP2, VCAM1, ZFP36
Column: 12864_2025_11676_MOESM1_ESM.xlsx-Clusters-cluster_K

Genes (75): ACOT11, ADH6, ANGPTL7, APOC4, APOF, APOH, AQP9, ARG1, ARHGEF28, ASGR1, BHMT, C4BPA, C9, CES1, CES3, CHST3, CPAMD8, CPS1, CRP, CUL3, CYP1A2, CYP2A6, CYP3A7, CYP8B1, EIF4EBP3, F10, F2, F9, FBXO10, FGFBP1, FGL1, GADD45B, GLS2, HAMP, HAO1, HP, HSD3B2, ITIH4, KCNK5, KLHL6, LRIG1, MAT1A, MFSD2A, NANS, NRN1, OBP2A, ORM2, PCK1, PLG, PLIN5, PLK3, POLR3E, PON1, PRKAG3, PTPN22, RDH16, RIPK4, SAA4, SEC62, SERPINA10, SERPINA12, SERPINF1, SGTB, SLC25A47, SLC27A5, SLCO1B3, SUSD3, TF, TMC7, TMEM100, TMEM252, TOM1L2, UAP1, UPP2, VTN
Column: 12864_2025_11676_MOESM1_ESM.xlsx-Clusters-cluster_L

Genes (13): COXFA4L3, FARP2, GLDC, MCF2L, MT1M, NES, NHSL2, PLEKHF1, PLOD2, PMAIP1, PPP1R3G, RAP1GAP, RHOU
Column: 12864_2025_11676_MOESM1_ESM.xlsx-Clusters-cluster_M

Genes (6): CA9, CKLF, GREB1, KCNF1, SOX4, TSHB
Column: 12864_2025_11676_MOESM1_ESM.xlsx-Clusters-cluster_N

Genes (54): ADAMTS15, ADRB2, AFF1, AMPD3, APBB3, ARL4A, ARL4D, CDKN1A, CPEB2, DCUN1D3, ENC1, FAM110B, FGFR2, FOS, GADD45G, GDPD1, GOT1L1, GRAMD1B, HSPA2, IL15RA, IRAK2, KIAA0040, KLRG2, LARP4, LCN2, LIMK2, LNX2, LRRC8A, MAFF, MRAP, MS4A8, MTHFD2, NAPEPLD, NET1, NFIL3, PDK4, PPP1R3B, RANBP9, RGCC, RNF169, RPRML, SDC4, SLC16A9, SLC25A33, SNTA1, SOX17, SPHK1, STIM1, SYBU, SYDE2, TES, TLE1, ZBTB16, ZNFX1
Column: 12864_2025_11676_MOESM1_ESM.xlsx-Clusters-cluster_O

Genes (21): ACSS1, ARRDC3, DDIT4, DUSP1, DUSP18, ERRFI1, FAM107A, FKBP5, HIF3A, LYVE1, MAP3K6, MS4A6E, RGS2, RHOB, SESN1, SLC10A6, SLC7A8, TIPARP, TP53INP1, TSC22D3, USP54
Column: 12864_2025_11676_MOESM1_ESM.xlsx-Clusters-cluster_P

Genes (92): ACOT2, ADRB3, APLNR, APOL2, ARHGEF39, ASB2, BAHCC1, BHLHE40, CCL4, CCL7, CCR5, CD274, CD52, CD83, CHAC1, CHST1, CIITA, CLEC7A, CXCL10, CYP24A1, CYTH4, DAPK2, DBP, DCLK3, DDIT4L, DOCK4, DUSP4, EFNA1, EGFL7, ELOVL1, ESM1, EVPLL, FAM78A, FFAR2, FFAR4, FGF7, GBP6, ID1, IFIT3, IGSF9, IL1B, IL33, INHBE, IRF1, KBTBD13, KCNJ8, KIAA1217, KRT23, LBH, LHFPL2, LMCD1, LMO2, MARCKS, MEF2C, MEOX2, MMP13, MRGPRF, NRARP, NUAK1, OSGIN1, PCDH12, PDE4B, PHLDA2, PLAU, PLEKHO2, RASD1, RASGRP1, RASGRP3, RASL11B, RASL12, RNF144A, RNF186, S1PR2, SAP30, SEL1L3, SEMA6A, SIRPB1, SLC22A23, SLC40A1, SOCS3, SOX11, SOX18, SOX7, SPATA13, SSTR2, STAC2, SUCNR1, TMIE, TNFSF10, TRIL, WNT3A, ZNF467
Column: 12864_2025_11676_MOESM1_ESM.xlsx-Clusters-cluster_DOWN

Genes (269): ABCC8, ACOT11, ACSS1, ADAMTS15, ADAMTS9, ADH6, ADRB2, AFF1, AGRP, AHSG, ALAS1, AMBP, AMPD3, ANGPTL4, ANGPTL7, ANKRD2, APBB3, APOA1, APOA2, APOC1, APOC4, APOF, APOH, AQP11, AQP9, ARG1, ARG2, ARHGEF28, ARL4A, ARL4D, ARRDC3, ASGR1, ATP1B1, BCL2L1, BHMT, BMP4, C4BPA, C9, CA9, CAB39L, CCL17, CCNG1, CDKAL1, CDKN1A, CEBPB, CES1, CES3, CHST15, CHST3, CKLF, COXFA4L3, CPAMD8, CPE, CPEB2, CPS1, CRP, CSRNP1, CUL3, CYP1A2, CYP2A6, CYP3A7, CYP8B1, DCUN1D3, DDIT4, DUSP1, DUSP14, DUSP18, EIF4EBP3, ENC1, ENO2, EPPK1, ERRFI1, F10, F2, F9, FAM107A, FAM110B, FAM89A, FARP2, FBXO10, FGFBP1, FGFR2, FGG, FGL1, FKBP5, FOS, GADD45B, GADD45G, GDF15, GDPD1, GLB1L2, GLDC, GLS2, GNMT, GOT1L1, GPR83, GRAMD1B, GREB1, HAMP, HAO1, HIF3A, HP, HSD3B2, HSPA2, HSPB8, IGFBP1, IL15RA, INSIG2, INSL6, IRAK2, ITIH3, ITIH4, KCNF1, KCNK1, KCNK5, KIAA0040, KLF15, KLHL6, KLK2, KLRG2, KNG1, LARP4, LCN2, LIMK2, LIMS2, LNX2, LPIN1, LRG1, LRIG1, LRRC8A, LRTM1, LYVE1, MAFF, MAP3K6, MAT1A, MCF2L, MFSD2A, MRAP, MRAS, MS4A6E, MS4A8, MT1M, MTHFD2, NANS, NAPEPLD, NES, NET1, NETO2, NEURL1, NFIL3, NHSL2, NPM3, NRN1, NT5E, OBP2A, ORM2, PCK1, PDCD4, PDK4, PER1, PEX11A, PIK3IP1, PIM3, PKIG, PLEKHF1, PLEKHH1, PLG, PLIN4, PLIN5, PLK3, PLOD2, PMAIP1, PNMT, POLR3E, PON1, PPFIBP1, PPP1R3B, PPP1R3C, PPP1R3G, PPP2R3A, PRKAG3, PTPN22, RANBP9, RAP1GAP, RAPGEF4, RARRES1, RASGRF1, RDH16, REP15, RGCC, RGS2, RGS9, RHOB, RHOU, RIPK4, RNF169, RPRML, RSPH4A, SAA4, SAXO6, SDC4, SEC62, SEMA7A, SERPINA1, SERPINA10, SERPINA12, SERPINA5, SERPINE2, SERPINF1, SESN1, SGK1, SGTB, SLA, SLC10A6, SLC16A9, SLC25A15, SLC25A32, SLC25A33, SLC25A47, SLC27A5, SLC45A3, SLC7A8, SLCO1B3, SMOX, SNTA1, SNX10, SOX17, SOX4, SPHK1, SPSB1, STIM1, SUSD3, SYBU, SYDE2, SYTL3, TAB3, TES, TF, TFCP2L1, THRSP, TIPARP, TLE1, TMC7, TMCC3, TMEM100, TMEM252, TMPRSS2, TNS1, TOB2, TOM1L2, TP53INP1, TRNP1, TSC22D1, TSC22D3, TSHB, TSKU, TXNIP, UAP1, UPP2, USP2, USP54, VCAM1, VTN, WBP1L, WFDC12, ZBTB16, ZCCHC18, ZFP36, ZNFX1
Column: 12864_2025_11676_MOESM1_ESM.xlsx-Clusters-cluster_UP

Genes (25): CTCF, FOXO3, FOXP1, GATA3, GRHL2, KDM2B, KLF4, LMO2, MITF, NFYB, NR1I2, OLIG2, PITX1, POU5F1, PPARA, PPARD, RUNX2, SOX2, STAG1, STAT3, TAF2, TEAD4, TF, THRA, TRIM28
Column: 12864_2025_11676_MOESM3_ESM.xlsx-A-Gene_expression_changes_in_cluster_A_occur_in_the_following_tissues_ADR_FAT_LIV_MUS

Genes (24): CTCF, FOXO3, FOXP1, GATA3, KDM2B, KLF4, LMO2, MITF, NFYB, NR1H3, NR1I2, OLIG2, POU5F1, PPARA, PPARD, RUNX2, RXRA, SOX2, STAG1, STAT3, TAF2, TEAD4, THRA, TRIM28
Column: 12864_2025_11676_MOESM3_ESM.xlsx-A-Unnamed_11

Genes (47): AR, BRD4, CBX2, CNOT3, CTNNB1, DNAJC2, ERG, EZH2, FLI1, FOXA1, GATA1, GATA2, HTT, IRF8, JARID2, KLF2, KLF4, KLF5, MNX1, NANOG, NUCKS1, OLIG2, POU5F1, PPARA, RBPJ, RELB, RNF2, RUNX2, SALL4, SMAD3, SMARCA4, SMC1A, SMC3, SMC4, SOX9, STAT3, STAT4, STAT5A, STAT5B, SUZ12, TAL1, TCF4, TF, TP53, TRIM28, WT1, ZFP42
Column: 12864_2025_11676_MOESM3_ESM.xlsx-B-Gene_expression_changes_in_cluster_B_occur_in_the_following_tissues_ADR_FAT_LIV_LUN

Genes (48): AR, BRD4, CBX2, CNOT3, DNAJC2, DPY30, ERG, EZH2, FLI1, FOXA1, GATA1, GATA2, HTT, IRF8, JARID2, JUN, KLF2, KLF4, KLF5, MNX1, NANOG, NUCKS1, OLIG2, POU5F1, PPARA, RBPJ, RELB, RING1, RNF2, RUNX2, SALL4, SMAD3, SMARCA4, SMC1A, SMC3, SMC4, SOX9, STAT3, STAT4, STAT5A, STAT5B, SUZ12, TAL1, TCF4, TFAP2C, TP53, TRIM28, WT1
Column: 12864_2025_11676_MOESM3_ESM.xlsx-B-Unnamed_11

Genes (49): AFF1, BMI1, BRD4, CDH4, CEBPD, CREB1, E2F1, EBF1, ELK3, EOMES, EP300, ESRRB, FOSL1, GATA1, GATA2, GATA4, HAND2, KDM2B, KLF4, LMO2, MYC, MYCN, NANOG, NFE2L2, NR3C1, OLIG2, PPARG, RCOR3, RNF2, RUNX1, SALL4, SMAD3, SMAD4, SMARCA4, SOX2, SREBF2, STAG1, STAT1, STAT3, STAT5A, SUZ12, TBX4, TF, TFAP2C, TP53, TP63, VDR, WT1, ZFX
Column: 12864_2025_11676_MOESM3_ESM.xlsx-C-Gene_expression_changes_in_cluster_C_occur_in_the_following_tissues_ADR_FAT

Genes (47): AFF1, BMI1, BRD4, CDH4, CEBPD, CREB1, CREBBP, E2F1, EBF1, ELK3, EOMES, EP300, ESRRB, FOSL1, GATA1, GATA2, GATA4, HAND2, KDM2B, KLF4, LMO2, MYC, MYCN, NANOG, NFE2L2, NR3C1, OLIG2, PPARG, RCOR3, RING1, RUNX1, SALL4, SMAD3, SMAD4, SMARCA4, SOX2, SPI1, STAG1, STAT1, STAT3, STAT5A, SUZ12, TFAP2C, TP53, VDR, WT1, ZFX
Column: 12864_2025_11676_MOESM3_ESM.xlsx-C-Unnamed_11

Genes (85): ATF3, BACH1, BCOR, CEBPB, CEBPD, CTCF, DLX4, E2F1, EBF1, EED, ELF3, ELK3, ERG, ESR1, EZH2, FLI1, FOXA1, FOXH1, FOXO1, FOXO3, GATA1, GATA2, GATA3, GFI1B, HAND2, HTT, IRF1, IRF8, ISL1, JARID2, JUN, KDM2B, KLF2, KLF4, KLF5, LMO2, MAF, MECOM, MTF2, MYB, MYCN, NCOR2, NFE2L2, NFIC, NFKB1, NR3C1, OLIG2, PHC1, POU5F1, PPARG, PRDM14, RARG, RBPJ, RCOR3, RELA, RELB, RNF2, RUNX1, RXRA, SALL4, SMAD3, SMAD4, SOX2, SOX9, SPI1, SRY, STAT3, STAT4, STAT5A, SUZ12, TAF2, TBX20, TCF21, TCF3, TCF4, TCF7, TEAD4, TET1, TF, THRA, TP53, TP63, WT1, ZFX, ZMYND8
Column: 12864_2025_11676_MOESM3_ESM.xlsx-D-Gene_expression_changes_in_cluster_D_occur_in_the_following_tissues_ADR_FAT_HTH_KID_LIV_MUS_PIT_SPL_LUN

Genes (86): ATF3, BACH1, BCOR, CEBPB, CEBPD, CTCF, DLX4, E2F1, EBF1, EED, ELF3, ELK3, EP300, ERG, ESR1, EZH2, FLI1, FOXA1, FOXH1, FOXO1, FOXO3, GATA1, GATA2, GATA3, GFI1B, HAND2, HTT, IRF1, IRF8, ISL1, JARID2, JUN, KDM2B, KLF2, KLF4, KLF5, LMO2, MAF, MECOM, MTF2, MYB, MYCN, NCOR1, NCOR2, NFE2L2, NFKB1, NR1H3, NR3C1, OLIG2, PHC1, POU5F1, PPARG, PRDM14, RARG, RBPJ, RCOR3, RELA, RELB, RING1, RNF2, RUNX1, RXRA, SALL4, SMAD3, SMAD4, SOX2, SOX9, SPI1, SRY, STAT3, STAT4, STAT5A, SUZ12, TAF2, TBX20, TCF21, TCF3, TCF4, TCF7, TEAD4, TET1, THRA, TP53, WT1, ZFX, ZMYND8
Column: 12864_2025_11676_MOESM3_ESM.xlsx-D-Unnamed_11

Genes (16): EED, ERG, FOXO1, JARID2, MTF2, PHC1, RCOR1, REST, RNF2, RUNX1, SMARCA4, SOX2, SUZ12, TBX2, TF, VDR
Column: 12864_2025_11676_MOESM3_ESM.xlsx-E-Gene_expression_changes_in_cluster_E_occur_in_the_following_tissues_KID

Genes (15): EED, ERG, FOXO1, JARID2, MTF2, PHC1, RCOR1, REST, RNF2, RUNX1, SMARCA4, SOX2, SUZ12, TBX2, VDR
Column: 12864_2025_11676_MOESM3_ESM.xlsx-E-Unnamed_11

Genes (34): BRD4, CEBPD, CRX, DMRT1, ESR1, ESR2, EZH2, FLI1, FOXM1, FOXO3, JARID2, LUZP1, MTF2, MYC, NANOG, NFE2L2, NFKB1, NR1I2, NR3C1, POU5F1, RNF2, RUNX2, SALL4, SMAD3, SOX11, SOX17, SOX2, STAT5A, SUZ12, TCF7L2, TEAD4, TF, VDR, WT1
Column: 12864_2025_11676_MOESM3_ESM.xlsx-F-Gene_expression_changes_in_cluster_F_occur_in_the_following_tissues_ADR_FAT_KID_LIV_PIT

Genes (37): BRD4, CEBPD, CRX, DMRT1, ESR1, ESR2, EZH2, FLI1, FOXM1, FOXO3, JARID2, LBP, LUZP1, MTF2, MYC, NANOG, NFE2L2, NFKB1, NR1I2, NR3C1, POU5F1, RING1, RNF2, RUNX2, SALL4, SMAD3, SOX11, SOX17, SOX2, STAT5A, SUZ12, TCF7L2, TEAD4, TFAP2C, TRIM28, VDR, WT1
Column: 12864_2025_11676_MOESM3_ESM.xlsx-F-Unnamed_11

Genes (23): ARID1A, CREB1, CTCF, GATA3, GATA4, KDM2B, MTF2, MYB, MYC, NR3C1, PPARG, PRDM14, RNF2, RUNX1, RUNX2, SETDB1, SMC3, SRY, STAG1, STAT1, SUZ12, TCF7, TF
Column: 12864_2025_11676_MOESM3_ESM.xlsx-G-Gene_expression_changes_in_cluster_G_occur_in_the_following_tissues_SPL

Genes (23): ARID1A, CREB1, CTCF, GATA3, GATA4, KDM2B, MTF2, MYB, MYC, NR3C1, PPARG, PRDM14, RNF2, RUNX1, RUNX2, SETDB1, SMC3, SRY, STAG1, STAT1, SUZ12, TCF7, TRIM28
Column: 12864_2025_11676_MOESM3_ESM.xlsx-G-Unnamed_11

Genes (57): AHR, ARNT, BACH1, CDX2, CEBPB, CEBPD, CRX, CTCF, E2F1, EBF1, ESR1, ESR2, ESRRB, EZH2, FLI1, FOXA1, FOXA2, FOXH1, FOXO1, FOXP2, GATA1, GATA4, HIF1A, KLF4, MYCN, NFE2, NFKB1, NR1H3, NR1I2, PCGF2, POU5F1, PPARA, RARG, RCOR1, RELA, REST, RNF2, RUNX1, RUNX2, SMAD1, SMAD4, SMARCA4, SMC3, SOX2, SOX6, SOX9, STAG1, STAT3, SUZ12, TAF2, TAL1, TCF4, TF, TP53, ZFX, ZMYND8, ZNF263
Column: 12864_2025_11676_MOESM3_ESM.xlsx-H-Gene_expression_changes_in_cluster_H_occur_in_the_following_tissues_LIV

Genes (60): AHR, ARNT, BACH1, BMI1, CDX2, CEBPB, CEBPD, CRX, CTCF, DPY30, E2F1, EBF1, ERCC6, ESR1, ESR2, ESRRB, EZH2, FLI1, FOXA1, FOXA2, FOXH1, FOXO1, FOXP2, GATA1, GATA4, HIF1A, JUN, KLF4, MYCN, NFKB1, NR1H3, NR1I2, POU5F1, PPARA, RARG, RCOR1, RELA, REST, RING1, RUNX1, RUNX2, RXRA, SMAD1, SMAD3, SMAD4, SMARCA4, SMC3, SOX2, SOX6, SOX9, SPI1, STAG1, STAT3, SUZ12, TAF2, TAL1, TCF4, TP53, ZFX, ZMYND8
Column: 12864_2025_11676_MOESM3_ESM.xlsx-H-Unnamed_11

Genes (57): AHR, AR, BRD4, CEBPB, CLOCK, CREB1, CTCF, EGR1, ELK3, EOMES, ERAL1, ESR1, ESR2, FOXA1, FOXA2, FOXO1, FOXP2, GATA1, HIF1A, HNF1A, HNF4A, ISL1, JUN, JUND, KLF4, LMO2, MYB, MYC, MYCN, NACC1, NANOG, NCOR2, NFKB1, NR3C1, NR3C2, POU2F1, PPARA, PPARD, PPARG, RUNX1, RXRA, SMAD3, SOX2, SOX9, SPI1, SRY, STAT1, STAT5A, TAF7L, TCF21, TET1, TF, TP53, TP63, TRIM28, ZFX, ZMYND8
Column: 12864_2025_11676_MOESM3_ESM.xlsx-I-Gene_expression_changes_in_cluster_I_occur_in_the_following_tissues_ADR_FAT_HTH_KID_LIV_MUS_PIT_SPL_LUN

Genes (57): AHR, AR, BRD4, CEBPB, CLOCK, CREB1, CTCF, EGR1, ELK3, EOMES, ESR1, ESR2, FOXA1, FOXA2, FOXO1, FOXP2, GATA1, GFI1B, HIF1A, HNF1A, HNF4A, ISL1, JUN, JUND, KLF4, LMO2, MYB, MYC, MYCN, NACC1, NANOG, NCOR1, NCOR2, NFKB1, NR1H3, NR3C1, NR3C2, POU2F1, PPARA, PPARD, PPARG, RUNX1, RXRA, SMAD3, SOX2, SOX9, SPI1, SRY, STAT1, STAT5A, TAF7L, TCF21, TET1, TP53, TRIM28, ZFX, ZMYND8
Column: 12864_2025_11676_MOESM3_ESM.xlsx-I-Unnamed_11

Genes (24): AR, CDX2, CEBPA, CEBPD, CTCF, DNAJC2, ESR1, GATA1, GATA3, HOXB4, JUN, KLF1, KLF5, NFKB1, NR3C1, PADI4, RUNX2, SPI1, TAL1, TBX5, TET1, TF, TP53, TP63
Column: 12864_2025_11676_MOESM3_ESM.xlsx-J-Gene_expression_changes_in_cluster_J_occur_in_the_following_tissues_ADR_FAT_HTH_KID_LIV_MUS_PIT

Genes (25): AR, CDX2, CEBPA, CEBPD, CREBBP, CTCF, DNAJC2, ERCC6, ESR1, GATA1, GATA3, HOXB4, JUN, KLF5, NFKB1, NR3C1, POU2F1, RUNX2, SPI1, TAL1, TBX5, TCF3, TET1, TFAP2C, TP53
Column: 12864_2025_11676_MOESM3_ESM.xlsx-J-Unnamed_11

Genes (115): AR, ATF3, BACH1, CBX2, CEBPB, CHD1, CLOCK, CREB1, CTCF, DACH1, E2F1, E2F4, EGR1, ELF3, ELK3, EOMES, EP300, ERAL1, ESR1, ETV1, EWSR1, FLI1, FOXA1, FOXA2, FOXM1, FOXO1, FOXO3, FOXP2, GATA1, GATA2, GATA3, GATA6, HAND2, HIF1A, HSF1, JUN, KDM2B, KDM6A, KLF4, KLF5, KLF6, LEF1, LMO2, MAF, MBD3, MEIS1, MITF, MTF2, MYB, MYBL2, MYC, NANOG, NCOR1, NCOR2, NELFA, NFE2L2, NFIC, NFKB1, NKX2-5, NOTCH1, NR1I2, NR3C1, NR3C2, POU5F1, PPARA, PPARD, PPARG, PRDM14, RAC3, RARB, RCOR1, RELA, RNF2, RUNX1, RUNX2, SALL4, SIN3A, SIN3B, SMAD1, SMAD3, SMAD4, SMARCA4, SOX11, SOX17, SOX2, SOX3, SOX9, SPI1, SREBF1, STAG1, STAT3, STAT4, STAT5A, SUZ12, TAL1, TBP, TBX2, TBX20, TBX5, TCF21, TCF3, TCF4, TCF7, TET1, TF, TFAP2A, TFEB, TP53, TRIM28, TTF2, VDR, WT1, ZIC3, ZMYND8, ZNF217
Column: 12864_2025_11676_MOESM3_ESM.xlsx-K-Gene_expression_changes_in_cluster_K_occur_in_the_following_tissues_ADR_FAT_HTH_KID_LIV_MUS_PIT_SPL_LUN

Genes (116): AR, ATF3, BACH1, BMI1, CBX2, CEBPB, CHD1, CLOCK, CREB1, CTCF, DACH1, E2F1, E2F4, EGR1, ELF3, ELK3, EOMES, EP300, ESR1, ETV1, EWSR1, FLI1, FOXA1, FOXA2, FOXM1, FOXO1, FOXO3, FOXP2, GATA1, GATA2, GATA3, GATA6, HAND2, HIF1A, HSF1, JUN, KDM2B, KDM6A, KLF4, KLF5, KLF6, LEF1, LMO2, MAF, MBD3, MEIS1, MITF, MTF2, MYB, MYBL2, MYC, NANOG, NCOR1, NCOR2, NELFA, NFE2L2, NFKB1, NOTCH1, NR1H3, NR1I2, NR3C1, NR3C2, POU5F1, PPARA, PPARD, PPARG, PRDM14, RAC3, RARB, RCOR1, RELA, RNF2, RUNX1, RUNX2, RXRA, SALL4, SIN3A, SIN3B, SMAD1, SMAD3, SMAD4, SMARCA4, SOX11, SOX17, SOX2, SOX3, SOX9, SPI1, SREBF1, STAG1, STAT3, STAT4, STAT5A, SUZ12, TAL1, TBP, TBX2, TBX20, TBX5, TCF12, TCF21, TCF3, TCF4, TCF7, TET1, TFAP2A, TFAP2C, TFEB, TP53, TRIM28, TTF2, UBTF, VDR, WT1, ZIC3, ZMYND8
Column: 12864_2025_11676_MOESM3_ESM.xlsx-K-Unnamed_11

Genes (31): AR, CDX2, CEBPA, CEBPB, CTCF, EGR1, ESR1, EZH2, FOXA1, FOXA2, FOXM1, FOXO1, GATA3, HNF1A, HNF4A, HOXB7, ISL1, LUZP1, MYC, NANOG, NR1I2, PBX1, PPARA, RARB, RELA, SMAD3, SOX11, TBX2, TCF4, TF, TP53
Column: 12864_2025_11676_MOESM3_ESM.xlsx-L-Gene_expression_changes_in_cluster_L_occur_in_the_following_tissues_KID_LIV_PIT

Genes (34): AR, CDX2, CEBPA, CEBPB, CTCF, DPY30, EGR1, ESR1, EZH2, FOXA1, FOXA2, FOXM1, FOXO1, GATA3, HNF1A, HNF4A, HOXB7, ISL1, LUZP1, MYC, NANOG, NR1H3, NR1I2, PBX1, PPARA, RARB, RELA, RXRA, SMAD3, SOX11, TBX2, TCF4, TP53, UBTF
Column: 12864_2025_11676_MOESM3_ESM.xlsx-L-Unnamed_11

Genes (35): AR, ATF3, BMI1, ELF3, ESR1, ESR2, EZH2, GATA3, HSF1, JARID2, MITF, MYB, NANOG, NFKB1, NR1H3, POU5F1, PPARA, RELB, RNF2, RUNX1, RUNX2, SETDB1, SMAD1, SMAD2, SMAD3, SOX2, STAG1, TAL1, TCF3, TF, TFAP2C, TP63, TRIM28, WT1, YY1
Column: 12864_2025_11676_MOESM3_ESM.xlsx-M-Gene_expression_changes_in_cluster_M_occur_in_the_following_tissues_ADR_FAT_HTH_KID_LIV_MUS_SPL_LUN

Genes (36): AR, ATF3, BMI1, DPY30, ELF3, ESR1, ESR2, EZH2, GATA3, HSF1, JARID2, MITF, MYB, NANOG, NFE2L2, NFKB1, NR1H3, POU5F1, PPARA, RELB, RNF2, RUNX1, RUNX2, RXRA, SETDB1, SMAD1, SMAD2, SMAD3, SOX2, STAG1, TAL1, TCF3, TFAP2C, TRIM28, WT1, YY1
Column: 12864_2025_11676_MOESM3_ESM.xlsx-M-Unnamed_11

Genes (18): CBX2, ESR1, FLI1, FOXA1, FOXM1, HOXB4, MTF2, MYBL1, RBPJ, RNF2, RUNX1, RUNX2, SMAD3, SOX9, SUZ12, TAL1, TF, TP53
Column: 12864_2025_11676_MOESM3_ESM.xlsx-N-Gene_expression_changes_in_cluster_N_occur_in_the_following_tissues_HTH_KID_LIV_MUS_PIT

Genes (17): BMI1, CBX2, ESR1, FLI1, FOXA1, FOXM1, HOXB4, MTF2, RBPJ, RNF2, RUNX1, RUNX2, SMAD3, SOX9, SUZ12, TAL1, TP53
Column: 12864_2025_11676_MOESM3_ESM.xlsx-N-Unnamed_11

Genes (127): ADNP, AFF1, AR, ARNT, ASH2L, ATF3, BCL3, BRD4, CCND1, CDH4, CEBPB, CEBPD, CHD1, CLOCK, CREB1, CREM, CTCF, E2F1, EGR1, ELF3, ELK3, EOMES, EP300, ESR1, ETS1, EZH2, FLI1, FOSL1, FOXA1, FOXA2, FOXH1, FOXM1, FOXO1, FOXP1, FOXP2, GATA1, GATA2, GATA3, GATA4, GATA6, HAND2, HNF1A, HNF4A, HOXB4, HOXC9, HSF1, ILF3, ISL1, JARID2, JUN, JUND, KDM2B, KLF2, KLF4, KLF5, LDB1, LEF1, LMO2, LYL1, MAF, MBD3, MECOM, MEF2A, MITF, MNX1, MTF2, MYB, MYC, NANOG, NCOR1, NCOR2, NFE2L2, NFKB1, NR0B1, NR1I2, NR3C1, NR3C2, NUCKS1, OLIG2, POU5F1, PPARA, PPARG, RCOR3, RELA, REST, RNF2, RUNX1, RUNX2, SALL4, SETDB1, SIN3B, SMAD1, SMAD2, SMAD3, SMAD4, SMARCA4, SMC1A, SMC3, SOX2, SOX9, SPI1, STAT1, STAT3, STAT4, STAT5A, SUZ12, TAF7L, TAL1, TBP, TBX2, TBX20, TBX5, TCF21, TCF3, TCF7, TEAD4, TET1, TF, TFAP2C, TOP2B, TP53, VDR, WT1, YAP1, YY1, ZMYND8, ZNF217
Column: 12864_2025_11676_MOESM3_ESM.xlsx-O-Gene_expression_changes_in_cluster_O_occur_in_the_following_tissues_ADR_FAT_HTH_KID_LIV_MUS_PIT_SPL_LUN

Genes (134): ADNP, AFF1, AR, ARNT, ASH2L, ATF3, BCL3, BRD4, CCND1, CDH4, CEBPB, CEBPD, CHD1, CLOCK, CREB1, CREBBP, CREM, CTCF, E2F1, EGR1, ELF3, ELK3, EOMES, EP300, ESR1, ETS1, EZH2, FLI1, FOSL1, FOXA1, FOXA2, FOXH1, FOXM1, FOXO1, FOXP1, FOXP2, GATA1, GATA2, GATA3, GATA4, GATA6, GFI1B, HAND2, HNF1A, HNF4A, HOXB4, HOXC9, HSF1, ILF3, ISL1, JARID2, JUN, JUND, KDM2B, KLF2, KLF4, KLF5, LBP, LDB1, LEF1, LMO2, LYL1, MAF, MBD3, MECOM, MEF2A, MITF, MNX1, MTF2, MYB, MYC, NANOG, NCOR1, NCOR2, NFE2L2, NFKB1, NR0B1, NR1H3, NR1I2, NR3C1, NR3C2, NUCKS1, OLIG2, POU5F1, PPARA, PPARG, RCOR3, RELA, REST, RING1, RNF2, RUNX1, RUNX2, RXRA, SALL4, SETDB1, SIN3B, SMAD1, SMAD2, SMAD3, SMAD4, SMARCA4, SMC1A, SMC3, SOX2, SOX9, SPI1, STAT1, STAT3, STAT4, STAT5A, SUZ12, TAF7L, TAL1, TBP, TBX2, TBX20, TBX5, TCF12, TCF21, TCF3, TCF7, TEAD4, TET1, TFAP2C, TOP2B, TP53, TRIM28, UBTF, VDR, WT1, YAP1, YY1, ZMYND8
Column: 12864_2025_11676_MOESM3_ESM.xlsx-O-Unnamed_11

Genes (79): AFF1, AR, ATF3, CDX2, CEBPB, CEBPD, CLOCK, CREB1, CREM, CTCF, DACH1, ELK3, EOMES, ESR1, ESR2, EWSR1, FLI1, FOXA1, FOXM1, FOXO1, FOXO3, FOXP2, GATA1, GATA2, GATA3, GATA4, GATA6, HIF1A, HOXB13, KDM2B, KLF4, LEF1, MEIS1, MITF, MTF2, MYB, MYC, NANOG, NELFA, NFIB, NFKB1, NR1H3, NR3C1, NR3C2, NUCKS1, OLIG2, POU5F1, PPARG, RARB, RELB, RNF2, RUNX1, RXRA, SMAD2, SMAD3, SMAD4, SMARCA4, SMC1A, SMC3, SOX2, SOX9, STAG1, STAT1, STAT3, TAF7L, TAL1, TBP, TBX2, TBX20, TCF21, TCF4, TF, TFAP2C, TFEB, TP53, TP63, TTF2, XRN2, ZNF217
Column: 12864_2025_11676_MOESM3_ESM.xlsx-P-Gene_expression_changes_in_cluster_P_occur_in_the_following_tissues_ADR_FAT_HTH_KID_LIV_MUS_PIT_SPL_LUN

Genes (81): AFF1, AR, ATF3, CDX2, CEBPB, CEBPD, CLOCK, CREB1, CREBBP, CREM, CTCF, DACH1, ELK3, EOMES, ESR1, ESR2, EWSR1, FLI1, FOXA1, FOXM1, FOXO1, FOXO3, FOXP2, GATA1, GATA2, GATA3, GATA4, GATA6, HIF1A, HOXB13, KDM2B, KLF4, LEF1, MEIS1, MITF, MTF2, MYB, MYC, NANOG, NCOR1, NELFA, NFIB, NFKB1, NR1H3, NR3C1, NR3C2, NUCKS1, OLIG2, POU5F1, PPARG, PRKCQ, RARB, RELB, RING1, RUNX1, RXRA, SMAD2, SMAD3, SMAD4, SMARCA4, SMC1A, SMC3, SOX2, SOX9, SPI1, STAG1, STAT1, STAT3, TAF7L, TAL1, TBP, TBX2, TBX20, TCF21, TCF4, TFAP2C, TFEB, TP53, TTF2, UBTF, XRN2
Column: 12864_2025_11676_MOESM3_ESM.xlsx-P-Unnamed_11

Genes (116): AFF1, AR, ATF3, BACH1, BCL6, BRD4, CDH4, CEBPB, CEBPD, CNOT3, CREB1, CTCF, E2F1, EBF1, EED, ELF3, ELK3, EOMES, EP300, ERG, ESR1, ESR2, ESRRB, EZH2, FLI1, FOXA1, FOXH1, FOXM1, FOXO1, FOXO3, FOXP1, GATA1, GATA2, GATA3, GATA6, HAND2, HTT, IRF1, IRF8, ISL1, JARID2, JUN, KDM2B, KLF2, KLF4, KLF5, KLF6, LMO2, MAF, MECOM, MITF, MTF2, MYB, MYC, MYCN, NANOG, NCOR1, NCOR2, NFE2L2, NFIB, NFKB1, NR3C1, NUCKS1, OLIG2, PHC1, POU5F1, PPARA, PPARD, PPARG, RAC3, RBPJ, RCOR3, RELA, RELB, RNF2, RUNX1, RUNX2, RXRA, SALL4, SMAD3, SMAD4, SMARCA4, SMC1A, SMC4, SOX2, SOX9, SPI1, SRY, STAG1, STAT1, STAT3, STAT4, STAT5A, STAT5B, SUZ12, TAF2, TAL1, TBX20, TCF21, TCF3, TCF4, TCF7, TCF7L2, TEAD4, TET1, TF, TFAP2C, THRA, TP53, TP63, TRIM28, VDR, WT1, ZFX, ZMYND8, ZNF217
Column: 12864_2025_11676_MOESM3_ESM.xlsx-DOWN-Gene_expression_changes_in_cluster_DOWN_occur_in_the_following_tissues_ADR_FAT_HTH_KID_LIV_MUS_PIT_SPL_LUN

Genes (117): AFF1, AR, ATF3, BACH1, BCL6, BRD4, CDH4, CEBPB, CEBPD, CNOT3, CREB1, CTCF, E2F1, EBF1, EED, ELF3, ELK3, EOMES, EP300, ERG, ESR1, ESR2, ESRRB, EZH2, FLI1, FOXA1, FOXH1, FOXM1, FOXO1, FOXO3, FOXP1, GATA1, GATA2, GATA3, GATA6, HAND2, HTT, IRF1, IRF8, ISL1, JARID2, JUN, KDM2B, KLF2, KLF4, KLF5, KLF6, LBP, LMO2, MAF, MECOM, MITF, MTF2, MYB, MYC, MYCN, NANOG, NCOR1, NCOR2, NFE2L2, NFIB, NFKB1, NR1H3, NR3C1, NUCKS1, OLIG2, PHC1, POU5F1, PPARA, PPARD, PPARG, RAC3, RBPJ, RCOR3, RELA, RELB, RING1, RNF2, RUNX1, RUNX2, RXRA, SALL4, SMAD3, SMAD4, SMARCA4, SMC1A, SMC4, SOX2, SOX9, SPI1, SRY, STAG1, STAT1, STAT3, STAT4, STAT5A, STAT5B, SUZ12, TAF2, TAL1, TBX20, TCF21, TCF3, TCF4, TCF7, TCF7L2, TEAD4, TET1, TFAP2C, THRA, TP53, TRIM28, UBTF, VDR, WT1, ZFX, ZMYND8
Column: 12864_2025_11676_MOESM3_ESM.xlsx-DOWN-Unnamed_11

Genes (160): AHR, AR, ARID1A, ARNT, ASH2L, ATF3, BACH1, BCL6, BRD4, CBX2, CCND1, CDX2, CEBPA, CEBPB, CEBPD, CHD1, CLOCK, CREB1, CRX, CTCF, CUX1, DACH1, DMRT1, DNAJC2, EGR1, ELF3, ELK3, EOMES, EP300, ERAL1, ESR1, ESR2, ETS1, ETV1, EZH2, FLI1, FOSL1, FOXA1, FOXA2, FOXH1, FOXM1, FOXO1, FOXO3, FOXP1, FOXP2, GATA1, GATA2, GATA3, GATA4, GATA6, HAND2, HIF1A, HNF1A, HNF4A, HOXB4, HOXB7, HOXD13, HSF1, ISL1, JARID2, JUN, JUND, KDM2B, KLF4, KLF5, KLF6, LEF1, LMO2, LUZP1, MAF, MECOM, MEF2A, MEIS1, MITF, MNX1, MTF2, MYB, MYC, NACC1, NANOG, NCOR1, NCOR2, NELFA, NFE2L2, NFIB, NFKB1, NFYA, NR0B1, NR1H3, NR1I2, NR3C1, NR3C2, NR4A2, NUCKS1, OLIG2, PBX1, POU2F1, POU5F1, PPARA, PPARD, PPARG, PRDM14, RAC3, RAD21, RARA, RARB, RCOR3, RELA, RELB, RNF2, RUNX1, RUNX2, RXRA, SALL4, SETDB1, SIN3B, SMAD1, SMAD2, SMAD3, SMAD4, SMARCA4, SMC1A, SMC3, SOX11, SOX2, SOX3, SOX9, SPI1, SRY, STAG1, STAT1, STAT3, STAT4, STAT5A, SUZ12, TAF7L, TAL1, TBP, TBX2, TBX20, TBX3, TCF21, TCF3, TCF4, TCF7, TCF7L2, TEAD4, TET1, TF, TFAP2A, TFAP2C, THRA, TP53, TP63, TRIM28, VDR, WT1, YY1, ZMYND8, ZNF217
Column: 12864_2025_11676_MOESM3_ESM.xlsx-UP-Gene_expression_changes_in_cluster_UP_occur_in_the_following_tissues_ADR_FAT_HTH_KID_LIV_MUS_PIT_SPL_LUN

Genes (164): AHR, AR, ARID1A, ARNT, ASH2L, ATF3, BACH1, BCL6, BMI1, BRD4, CBX2, CCND1, CDX2, CEBPA, CEBPB, CEBPD, CHD1, CLOCK, CREB1, CREBBP, CRX, CTCF, CUX1, DACH1, DMRT1, DNAJC2, DPY30, EGR1, ELF3, ELK3, EOMES, EP300, ERCC6, ESR1, ESR2, ETS1, ETV1, EZH2, FLI1, FOSL1, FOXA1, FOXA2, FOXH1, FOXM1, FOXO1, FOXO3, FOXP1, FOXP2, GATA1, GATA2, GATA3, GATA4, GATA6, GFI1B, HAND2, HIF1A, HNF1A, HNF4A, HOXB4, HOXB7, HOXD13, HSF1, ISL1, JARID2, JUN, JUND, KDM2B, KLF4, KLF5, KLF6, LEF1, LMO2, LUZP1, MAF, MECOM, MEF2A, MEIS1, MITF, MNX1, MTF2, MYB, MYC, NACC1, NANOG, NCOR1, NCOR2, NELFA, NFE2L2, NFIB, NFKB1, NFYA, NR0B1, NR1H3, NR1I2, NR3C1, NR3C2, NR4A2, NUCKS1, OLIG2, PBX1, POU2F1, POU5F1, PPARA, PPARD, PPARG, PRDM14, RAC3, RAD21, RARA, RARB, RCOR3, RELA, RELB, RING1, RNF2, RUNX1, RUNX2, RXRA, SALL4, SETDB1, SIN3B, SMAD1, SMAD2, SMAD3, SMAD4, SMARCA4, SMC1A, SMC3, SOX11, SOX2, SOX3, SOX9, SPI1, SRY, STAG1, STAT1, STAT3, STAT4, STAT5A, SUZ12, TAF7L, TAL1, TBP, TBX2, TBX20, TBX3, TCF12, TCF21, TCF3, TCF4, TCF7, TCF7L2, TEAD4, TET1, TFAP2A, TFAP2C, THRA, TP53, TRIM28, UBTF, VDR, WT1, YY1, ZMYND8
Column: 12864_2025_11676_MOESM3_ESM.xlsx-UP-Unnamed_11

Paper: PMC12063231
